Paper: PMC9489707 (part 2 of 2)
Source: Rummagene, which extracts columns of genes from supplementary tables. Genes are given as human symbols even where the study used another organism, and not in the table's order.

Column: 41467_2022_33052_MOESM6_ESM.xlsx-Luminal_-_top_50_markers-Unnamed_38
Caption: clusters (Fig. 3b). Using publicly available taxonomies of cancer- and stromal cell phenotypes in BC**4**  Supplementary Data 4
Genes (22): CFH, EEF1A1, EEF1G, FABP7, FMNL1, FTH1, G0S2, MYEOV, PRR27, PTH2R, RPL10A, RPL12, RPL34, RPL37, RPL6, RPL7, RPL9, RPS17, RPS18, RPS6, S100B, SNAI2

Column: 41467_2022_33052_MOESM6_ESM.xlsx-Luminal_-_top_50_markers-Unnamed_44
Caption: clusters (Fig. 3b). Using publicly available taxonomies of cancer- and stromal cell phenotypes in BC**4**  Supplementary Data 4
Genes (50): ACTR3B, ALDH9A1, APOD, AQP5, ARRDC3, ATP1A1, ATP1B1, ATP6V1B1, CA2, CA6, CALML5, CD59, CLDN10, CLU, CSRP1, CST3, CTNNB1, DBI, ELF5, ERRFI1, FAM3B, FZD1, KCNN4, LMO4, MFGE8, MIA, MT-ATP6, MT-ND3, MT-ND4, NCALD, NDRG2, NFIB, PHLDA1, PLA2R1, PPP1R1B, RGS2, ROPN1B, S100A1, SCGB1D2, SCGB2A1, SCGB2A2, SFRP1, SLC12A2, TMEM123, TMEM213, TPD52L1, TXNIP, VIM, ZFP36, ZG16B

Column: 41467_2022_33052_MOESM6_ESM.xlsx-Myoepithelial_-_top_50_markers-Unnamed_2
Caption: clusters (Fig. 3b). Using publicly available taxonomies of cancer- and stromal cell phenotypes in BC**4**  Supplementary Data 4
Genes (47): AGRN, ANAPC10, ANKRD39, APOO, ARID5B, BOLA1, CBLB, CCDC167, CCDC25, CCDC80, CHL1, CMYA5, COL8A2, CRBN, CXCL14, EFHD1, ERC1, ERICH1, F3, HRCT1, HSPB8, LLPH, MAF, MECR, MME, MRPL1, MRPS18A, MT-ND2, MYL9, MYLK, NELFA, PFKP, POP7, PPID, PTPN4, RNASEH2A, RPS26, SNAP29, SPTSSA, TCEAL7, TIA1, TMEM141, TMEM223, TMEM42, TTC1, UBAC1, ZRSR2

Column: 41467_2022_33052_MOESM6_ESM.xlsx-Myoepithelial_-_top_50_markers-Unnamed_8
Caption: clusters (Fig. 3b). Using publicly available taxonomies of cancer- and stromal cell phenotypes in BC**4**  Supplementary Data 4
Genes (49): ACTA2, ACTB, ACTG2, ALDH7A1, APOD, AQP1, ATP2B1, CNN1, COL14A1, COL18A1, COL6A1, CRABP2, CST3, CSTA, DBI, DCN, DUSP6, FGFR1, FLNA, GNG5, GPM6B, GRP, HSPA5, ITGBL1, KCNMB1, LUC7L3, MGP, MMP2, MT-ATP6, MT-ND3, MT1E, NDUFS6, PDLIM3, PGF, POSTN, PPP1R14A, S100B, SCGB1D2, SCGB2A2, SCRG1, SERINC2, SERPINF1, SFRP2, SYT8, TAGLN, TESC, THSD4, TSC22D4, WIF1

Column: 41467_2022_33052_MOESM6_ESM.xlsx-Myoepithelial_-_top_50_markers-Unnamed_14
Caption: clusters (Fig. 3b). Using publicly available taxonomies of cancer- and stromal cell phenotypes in BC**4**  Supplementary Data 4
Genes (47): ADIRF, APOC1, APOE, ARC, AREG, ARL4D, ARL5A, BHLHE41, BST2, CALML3, CAMK2B, CHI3L1, CHMP1B, COL9A2, CXCR4, CYP1B1, EGR2, GATD3, HES1, IFI44L, IFI6, IFIT1, IRF1, ISLR, KRT16, KRT81, LAMP5, LGALS7, METTL15, MFGE8, MGST1, MIDN, MPHOSPH8, NOTCH4, NR4A1, NR4A2, PDE4C, PLAT, PLPP3, PNP, PTN, RGS1, RGS16, RUNX1, SERPINA5, SPP1, TOPORS

Column: 41467_2022_33052_MOESM6_ESM.xlsx-Myoepithelial_-_top_50_markers-Unnamed_20
Caption: clusters (Fig. 3b). Using publicly available taxonomies of cancer- and stromal cell phenotypes in BC**4**  Supplementary Data 4
Genes (49): ATF3, B2M, BTG2, C1R, CCL2, CD74, CEBPB, CEBPD, CLU, CTSB, CXADR, CXCL2, DUSP1, ELF3, FOS, GBP2, GEM, HLA-DRA, HSPB1, ID1, ID2, ID3, IFITM2, IFITM3, JUND, KRT14, KRT17, MMP7, MT1M, NCOA7, NFKBIA, NNMT, NPC2, PLAAT4, RARRES1, S100A14, SAT1, SERPINA1, SFN, SOCS3, SOD2, SOX4, TACSTD2, THBS1, TNFRSF12A, TNFSF10, VMP1, WFDC2, ZFP36

Column: 41467_2022_33052_MOESM6_ESM.xlsx-Myoepithelial_-_top_50_markers-Unnamed_26
Caption: clusters (Fig. 3b). Using publicly available taxonomies of cancer- and stromal cell phenotypes in BC**4**  Supplementary Data 4
Genes (47): ADM, AMD1, ANGPTL4, ANXA1, BTG1, C19orf33, C6orf62, CCN1, CPE, CYCS, DDIT3, DDIT4, DDX5, DNAJA1, EGR1, ERRFI1, FOSB, GADD45A, GTF2B, H2AX, H2AZ1, HBB, HEXIM1, HNRNPH1, IER2, INTS6, JUN, JUNB, KRT8, MAFF, MAT2A, MLF1, MT1X, MYC, NASP, OFD1, PCSK7, PDK4, PHLDA1, PPP1R10, RHOB, RND3, SFPQ, SRSF2, TOB1, TSC22D1, TSC22D3

Column: 41467_2022_33052_MOESM6_ESM.xlsx-Perivascular_-_top_50_markers-Unnamed_2
Caption: clusters (Fig. 3b). Using publicly available taxonomies of cancer- and stromal cell phenotypes in BC**4**  Supplementary Data 4
Genes (50): ACTA2, ADAMTS1, ADIRF, ATF3, BTG2, C11orf96, C12orf75, CCND1, CDKN1A, CLU, CNN1, COXFA4, CRISPLD2, CRYAB, DDIT4, DSTN, EGR1, FLNA, FOS, FOSB, GADD45B, GADD45G, HES1, ID1, IER2, IL6, JUN, JUNB, KLF2, MAP3K7CL, MAT2A, MT1A, MT1E, MT1M, MT1X, MYH11, MYL9, PHLDA2, PLN, PPP1R14A, RERGL, RGS16, S100A4, S100A6, SNCG, SORBS2, TAGLN, TSC22D1, ZFP36, ZNF331

Column: 41467_2022_33052_MOESM6_ESM.xlsx-Perivascular_-_top_50_markers-Unnamed_8
Caption: clusters (Fig. 3b). Using publicly available taxonomies of cancer- and stromal cell phenotypes in BC**4**  Supplementary Data 4
Genes (48): ABL2, ANGPT2, ANKRD28, ARHGEF7, B2M, BAX, CALU, CAMK2N1, CCDC102B, CHN1, COL18A1, COL1A1, COL1A2, COL3A1, COL4A1, COL4A2, COL5A2, COL6A2, CSRP2, CTNNB1, DUSP1, EGFL6, ETS1, FN1, FOXS1, ID3, IER3, IGFBP7, ISG15, JUND, KLF6, LAMA4, MCAM, MGP, MMP11, OLFML2A, OLFML2B, PDGFRB, PDLIM3, PLXDC1, PRSS23, RRBP1, SOD3, SPARC, TGFB1, TNFRSF12A, TPPP3, UACA

Column: 41467_2022_33052_MOESM6_ESM.xlsx-Perivascular_-_top_50_markers-Unnamed_14
Caption: clusters (Fig. 3b). Using publicly available taxonomies of cancer- and stromal cell phenotypes in BC**4**  Supplementary Data 4
Genes (50): ABCC9, ADAMTS5, AGTR1, ANGPTL2, ANGPTL4, BTNL9, CCN2, CD36, COL5A3, COL6A1, COL6A3, CYTH3, DCBLD1, DST, EDNRB, FABP4, FABP5, FYN, GMFG, GNG2, HSPG2, ITIH5, LAMB1, LGI4, MARCKS, MGST1, MT-ATP6, MT-ND1, MT-ND2, MT-ND3, NID1, PDK4, POSTN, PPARG, PTGER2, RBP7, RHOB, SPARCL1, SRGN, STEAP4, STMN1, THBS4, THY1, TIMP4, TMSB10, TMT1A, TPM1, TSHZ2, TSPAN15, TSPAN4

Column: 41467_2022_33052_MOESM6_ESM.xlsx-Perivascular_-_top_50_markers-Unnamed_20
Caption: clusters (Fig. 3b). Using publicly available taxonomies of cancer- and stromal cell phenotypes in BC**4**  Supplementary Data 4
Genes (49): ADH1B, ALDH1A1, AMOTL2, APOD, C1R, C1S, CCL19, CCL2, CCL21, CCL8, CCN1, CFD, CFH, CLSTN2, COL14A1, CST3, CTSC, CXCL12, ECRG4, EMP1, FGF7, FHL1, FHL2, FMO2, GGT5, GLUL, HLA-DRA, HSPB6, IGFBP4, IGFBP5, IRF1, LAMC1, LMCD1, LMOD1, MFAP4, MYC, NNMT, NR2F2, S100A10, SDC2, SLX9, SOCS3, SOD2, SYNPO2, SYTL2, TM4SF1, TMEM176A, TMEM176B, VMP1

Column: 41467_2022_33052_MOESM6_ESM.xlsx-Perivascular_-_top_50_markers-Unnamed_26
Caption: clusters (Fig. 3b). Using publicly available taxonomies of cancer- and stromal cell phenotypes in BC**4**  Supplementary Data 4
Genes (15): MIB2, NQO1, PYGL, RFC4, RRP1, SEC24B, SERGEF, SH3D19, SLPI, SNX12, SSH3, STK17B, TSTD1, ZDHHC24, ZER1

Column: 41467_2022_33052_MOESM6_ESM.xlsx-Perivascular_-_top_50_markers-Unnamed_32
Caption: clusters (Fig. 3b). Using publicly available taxonomies of cancer- and stromal cell phenotypes in BC**4**  Supplementary Data 4
Genes (38): ASB1, ATG4A, BRD7, BTBD3, CDH13, CLDN15, COXFA4L2, DELE1, DNAJC4, FAM114A2, FBXO30, FEZ1, FMNL3, G0S2, GABBR1, GATAD2A, ITPRIP, KIF2A, KRABD4, LARP1, LARP4, LGALS1, MAD2L1BP, MEX3C, PEX5, PHKG1, PPM1F, PSMD10, PYROXD1, RTCA, RTN1, SLC39A14, SNRNP48, SPATA24, SPATA33, TASOR, TIMP1, TRIM47

Column: 41467_2022_33052_MOESM6_ESM.xlsx-Perivascular_-_top_50_markers-Unnamed_38
Caption: clusters (Fig. 3b). Using publicly available taxonomies of cancer- and stromal cell phenotypes in BC**4**  Supplementary Data 4
Genes (50): ACAT1, AGPAT2, APOC1, APOE, APOLD1, BCCIP, CD74, CEBPZ, DARS1, DCN, EPS8L1, FOXO3, GTF2B, GUCY1A2, GYPC, HIGD1B, HOPX, IFI27, IFI6, IGFBP2, INTS10, IRAG1, KCNJ8, LUM, MAP7D3, MOCS1, MT2A, MYL6B, NCK2, NEURL1B, NME1, OLFML1, PAMR1, PGM5, PHLDB1, PROCR, PTN, RASD1, RBM42, RGS5, RHOBTB3, SAE1, SCGB2A2, SMTN, SOX4, SRA1, TESC, TMEM242, TNFRSF21, UBE2A

Column: 41467_2022_33052_MOESM6_ESM.xlsx-Stroma_other_-_top_50_markers-Unnamed_2
Caption: clusters (Fig. 3b). Using publicly available taxonomies of cancer- and stromal cell phenotypes in BC**4**  Supplementary Data 4
Genes (49): ASPN, C1QTNF3, C3, CCDC80, CCN5, CD248, CD55, CD9, CILP, CLEC3B, CLU, COL14A1, CREB5, CRIP1, DPT, ELN, F10, FBLN1, FBLN2, FBN1, FHL1, FN1, FSTL1, GAS1, IGFBP5, IGFBP6, KLF6, MEDAG, MFAP5, MMP2, OGN, OSR2, PCOLCE2, PI16, PLA2G2A, PRELP, PRG4, PROCR, PTGIS, RAMP2, S100A10, S100A4, SEMA3C, SH3BGRL3, SLPI, TNXB, TPM1, TPPP3, UAP1

Column: 41467_2022_33052_MOESM6_ESM.xlsx-Stroma_other_-_top_50_markers-Unnamed_8
Caption: clusters (Fig. 3b). Using publicly available taxonomies of cancer- and stromal cell phenotypes in BC**4**  Supplementary Data 4
Genes (50): AADAC, ABCA10, ABCA9, ADH1B, ADM, AKR1C1, BST2, CARHSP1, CAV1, CCBE1, CCN1, CFD, CFH, COL4A1, CXCL14, CYGB, F3, FABP4, FGL2, FHL2, FILIP1L, FMO2, GAS6, GGT5, GPC3, GPX3, HSPB6, IGFBP3, ITIH5, MGST1, MRPS6, MT1M, MT1X, MYOC, NEXN, NOVA1, NTRK2, PDK4, PTPRS, RAI2, RFTN1, SLC5A3, SMOC2, SOD3, STEAP4, SVEP1, TMEM37, TNNT3, USP53, VIT

Column: 41467_2022_33052_MOESM6_ESM.xlsx-Stroma_other_-_top_50_markers-Unnamed_14
Caption: clusters (Fig. 3b). Using publicly available taxonomies of cancer- and stromal cell phenotypes in BC**4**  Supplementary Data 4
Genes (49): APOC1, ATF3, BTG2, CCL2, CEBPB, CEBPD, CXCL1, CXCL2, CXCL3, DNAJB1, ERRFI1, FOS, FOSB, GADD45B, GEM, GTF2B, HSPA1A, HSPA1B, ICAM1, ID2, IER2, IER3, INTS6, IRF1, JUNB, MAFB, MMP19, MT1A, MT2A, MYC, NAMPT, NEU1, NFKBIA, NFKBIZ, PGF, PHLDA1, PIM1, PLIN2, PLK2, PTGS2, RBP5, RGS16, SAT1, SLC2A3, SOCS3, SOD2, TIPARP, TNFAIP6, ZFP36

Column: 41467_2022_33052_MOESM6_ESM.xlsx-Stroma_other_-_top_50_markers-Unnamed_20
Caption: clusters (Fig. 3b). Using publicly available taxonomies of cancer- and stromal cell phenotypes in BC**4**  Supplementary Data 4
Genes (49): ABL2, ADAMTS2, ANGPTL4, BASP1, C11orf96, C1QTNF6, CBX3, CCN2, CISD1, COL1A1, COL1A2, COL3A1, COL5A1, COL5A2, COL6A2, COL6A3, COL8A1, CPXM1, CREB3L1, CTHRC1, CTSC, CTSH, DAAM1, GADD45A, HES1, IGFBP7, LMCD1, LRRC32, MAP1B, MMP23B, NBL1, NFATC2, NINJ2, NNMT, NOTCH3, OMD, PABPC4, PHLDA3, PRSS23, RGS3, SERPINE1, SFRP2, SFRP4, SPARC, THBS2, THBS4, THY1, TMEM119, TNFRSF12A

Column: 41467_2022_33052_MOESM6_ESM.xlsx-Stroma_other_-_top_50_markers-Unnamed_26
Caption: clusters (Fig. 3b). Using publicly available taxonomies of cancer- and stromal cell phenotypes in BC**4**  Supplementary Data 4
Genes (48): A2M, ACTA2, AEBP1, BGN, CCL4, COL10A1, COL16A1, COL18A1, COMP, CXCR4, CYP1B1, EDNRA, ENG, F2R, F2RL2, FAP, FBXO32, HOPX, HTRA1, ID3, IFI27, IFI6, IGFBP4, IL32, INHBA, ISG15, KRT17, LAMP5, LBH, LUM, MGP, MMP11, MMP14, MMP3, PLAT, PMEPA1, POSTN, RAB31, RAMP1, SPARCL1, STRA6, TAGLN, TGFB3, TMEM204, TNN, VCAN, VGLL4, ZEB1

Column: 41467_2022_33052_MOESM6_ESM.xlsx-Stroma_other_-_top_50_markers-Unnamed_32
Caption: clusters (Fig. 3b). Using publicly available taxonomies of cancer- and stromal cell phenotypes in BC**4**  Supplementary Data 4
Genes (47): ACTB, ADAM12, ANPEP, AZGP1, CH25H, CHN1, CLEC11A, COL15A1, CRABP1, DCX, DLK1, EGFL6, ENTPD1, FLNA, FRZB, GPM6B, HGF, IGF1, IGF2, IGFBP2, LGALS1, LMO4, MARCKS, MDK, MMP16, MT1E, MTUS1, MXRA5, NR2F1, PENK, PLXDC1, PTN, SCG5, SEMA5A, SERPINE2, SERPINH1, SFRP1, SLIT2, SOX4, SPON2, SYT1, TAC1, TCTN3, TGFBI, TIMP1, TMSB10, TNFRSF21

Column: 41467_2022_33052_MOESM6_ESM.xlsx-Stroma_other_-_top_50_markers-Unnamed_38
Caption: clusters (Fig. 3b). Using publicly available taxonomies of cancer- and stromal cell phenotypes in BC**4**  Supplementary Data 4
Genes (46): ABCA6, AKAP10, ANKRA2, ANKRD36, AVL9, BRF1, C8orf88, CBX7, CORO7, CPSF1, CYP4V2, DBF4, DEAF1, DMPK, DNAJC13, FHIP1B, FKTN, GGA2, HERC1, IGIP, ITFG2, MRRF, MT-ND3, MTMR4, NSD1, NUP98, PEX11B, PLCG2, PNPLA7, PRMT7, PTGDS, RECQL5, SBF1, SCAF1, SLC10A7, SMIM1, SYNC, TATDN3, TFCP2, USPL1, VAV2, VWA1, XYLT2, ZCWPW2, ZNF266, ZNF891

Column: 41467_2022_33052_MOESM6_ESM.xlsx-Stroma_other_-_top_50_markers-Unnamed_44
Caption: clusters (Fig. 3b). Using publicly available taxonomies of cancer- and stromal cell phenotypes in BC**4**  Supplementary Data 4
Genes (17): ADIRF, ALDOC, APOM, ARRB1, BUD13, C7, CCDC149, CCDC191, CENPW, EIF4E3, GLIPR1L2, MED6, MT-ND2, PATZ1, SOX15, ZNF10, ZNF664

Column: 41467_2022_33052_MOESM6_ESM.xlsx-Stroma_other_-_top_50_markers-Unnamed_50
Caption: clusters (Fig. 3b). Using publicly available taxonomies of cancer- and stromal cell phenotypes in BC**4**  Supplementary Data 4
Genes (50): ADAMTS1, APOE, CASP1, CES1, COXFA4L2, CRYBG3, CTNNB1, CXCL13, CXXC5, DDIT4, DUSP1, ENPP2, FAIM2, FGF10, FGFBP2, FKBP4, FMO1, FXYD3, FXYD6, GFRA1, GSN, HBA2, HBB, JUN, KRT19, KRT8, LAMB1, LAMC3, MUCL1, NR4A1, NTRK3, OLFML2A, PLEKHH2, PPM1N, PTEN, RASD1, RELN, RHOB, RND3, SCGB1D2, SCGB2A1, SCGB2A2, SCGB3A1, SLC12A2, SLC7A2, STMN2, TMEM100, TSC22D1, VCAM1, ZNF703

Column: 41467_2022_33052_MOESM6_ESM.xlsx-Myeloid_cells_-_top_50_markers-Unnamed_2
Caption: clusters (Fig. 3b). Using publicly available taxonomies of cancer- and stromal cell phenotypes in BC**4**  Supplementary Data 4
Genes (49): ABL2, APOC1, APOE, C3, CAPG, CCL3, CCL3L3, CCL4, CCL4L2, CD69, CKS2, CLDN1, CTSD, CTSL, CX3CR1, EIF4E, ETV5, FCGBP, FCGR1A, FCGR3A, FN1, GAL3ST4, GPNMB, HSPA5, HSPH1, HTRA1, ID2, IFI16, IFI27, IFI44L, IFI6, LGALS3BP, MSR1, MT-ND4, NUPR1, OLFML3, OLR1, PHLDA1, PLIN2, RGS1, SDS, SERPINF1, SP100, SPP1, TCEAL4, TNF, TREM2, TUBA1C, YWHAH

Column: 41467_2022_33052_MOESM6_ESM.xlsx-Myeloid_cells_-_top_50_markers-Unnamed_8
Caption: clusters (Fig. 3b). Using publicly available taxonomies of cancer- and stromal cell phenotypes in BC**4**  Supplementary Data 4
Genes (49): ATF3, BLVRB, CCL2, CCL8, CD36, CFD, COLEC12, CPM, CXCL12, DNAJB1, DUSP1, DUSP6, EGR1, EMB, EMP1, F13A1, FOS, FOSB, FRMD4B, GAS6, GPR34, HSPA1A, IER2, IQGAP2, JUN, KLF2, KLF4, KLF6, KLF9, LGMN, LILRB5, LRP1, LYVE1, MAF, MAFB, MAMDC2, MAN1A1, MRC1, MS4A4A, NEU1, NRP1, PDK4, PLXND1, PMP22, RCAN1, RHOB, SLC40A1, STAB1, TRA2B

Column: 41467_2022_33052_MOESM6_ESM.xlsx-Myeloid_cells_-_top_50_markers-Unnamed_14
Caption: clusters (Fig. 3b). Using publicly available taxonomies of cancer- and stromal cell phenotypes in BC**4**  Supplementary Data 4
Genes (49): ADIRF, AKT1, BRI3, C1QA, C1QB, C1QC, CAV1, CISD2, CTDSPL2, DCN, DCTN1, EGFL7, EPB41L1, FABP4, FOLR2, FTL, GATM, GNG11, GYPC, H1-0, HBA1, HBB, HERPUD2, HSD17B8, MCFD2, MCM3AP, MGP, MLEC, MT-ATP6, MT-ATP8, MT-ND1, MT-ND2, MT-ND3, MVB12A, MYL9, MYO1C, PLD3, PLEKHM2, PLTP, PRPSAP1, RAB13, RAP2A, RNASE1, SAA1, SDC3, SERPING1, SNCA, STMN1, VAT1

Column: 41467_2022_33052_MOESM6_ESM.xlsx-Myeloid_cells_-_top_50_markers-Unnamed_20
Caption: clusters (Fig. 3b). Using publicly available taxonomies of cancer- and stromal cell phenotypes in BC**4**  Supplementary Data 4
Genes (48): ACYP2, AGA, ARPC5L, ATAD1, ATPAF2, CA2, CACYBP, CCDC167, CDC123, CHCHD6, COPS7A, COX14, FLYWCH2, FXN, GCSH, GPBP1L1, GYG1, HAUS4, HDDC2, IMP4, IRF2, ITM2C, MRPL35, MRPS14, MRPS16, MT1E, MYL6B, NME4, PAFAH1B3, PCBD1, PCNP, POLR2M, POLR3C, PTPRN2, REXO4, RPL41, SCGB2A1, SCGB2A2, SLC25A43, STK16, TCEAL1, TEX30, TIPE2, TMEM106C, TMEM115, TUBB, UBE2L6, VIPAS39

Column: 41467_2022_33052_MOESM6_ESM.xlsx-Myeloid_cells_-_top_50_markers-Unnamed_26
Caption: clusters (Fig. 3b). Using publicly available taxonomies of cancer- and stromal cell phenotypes in BC**4**  Supplementary Data 4
Genes (47): ALG3, ARMCX1, BAG3, CCL19, CD7, CLPX, CRYZL1, DENND4A, EBP, ECI2, EIF1AD, EIF2B3, FN3KRP, GBP3, GNL2, HOMER1, HSCB, IMMT, IRF5, KAT6B, LEAP2, MTREX, NCBP2AS2, NUP153, OCIAD2, ORC4, PCCA, PES1, PMEPA1, POP5, PSMG4, PUM3, PYGL, RAD51C, RCC1, RPS6KB2, SLC25A33, SLC35B1, SNX11, STARD7, SUSD3, TRIM26, VRK3, ZFAND2A, ZNF226, ZNF524, ZNF846

Column: 41467_2022_33052_MOESM6_ESM.xlsx-Myeloid_cells_-_top_50_markers-Unnamed_32
Caption: clusters (Fig. 3b). Using publicly available taxonomies of cancer- and stromal cell phenotypes in BC**4**  Supplementary Data 4
Genes (50): AGO2, ANKRD28, AREG, ARL4C, CCR7, CD1C, CD1E, CLEC10A, COXFA4L3, CRIP1, CSTB, CXCL3, CXCL8, DUSP4, EIF3D, FABP5, FCER1A, FILIP1L, GPR183, GTF3A, HLA-DRA, HLA-DRB5, IL10, IL1R2, LGALS2, LYZ, METTL9, MIF, MMP19, MRPL51, MSL3, NEDD9, NFKB1, NOPCHAP1, PABPC4, PHLDA2, POLR2E, PRMT9, PTRHD1, RBM25, RSRP1, RTN1, S100A10, SDC2, SERINC5, SIRAL2, SLAMF8, TSC22D1, UVRAG, VMO1

Column: 41467_2022_33052_MOESM6_ESM.xlsx-Myeloid_cells_-_top_50_markers-Unnamed_38
Caption: clusters (Fig. 3b). Using publicly available taxonomies of cancer- and stromal cell phenotypes in BC**4**  Supplementary Data 4
Genes (48): ACSL1, ADA, APOBEC3A, BCL2A1, BIRC3, CCL20, CD300E, CD52, CDKN1C, CNIH4, CXCL2, DDIT4, EREG, FAM110A, FCN1, FPR1, FTH1, G0S2, IFI30, IL1B, ISG15, LY6E, MBD2, MT2A, OAS1, PLAC8, POLR1F, PSME2, PTGS2, RGS2, S100A4, S100A6, S100A8, S100A9, SAT1, SECTM1, SLC25A37, SRGN, TALDO1, TCF7L2, THBS1, TIMP1, TLE4, TNFAIP6, VAMP5, VCAN, VMP1, ZNF706

Column: 41467_2022_33052_MOESM6_ESM.xlsx-T_NK_cells_-_top_50_markers-Unnamed_2
Caption: clusters (Fig. 3b). Using publicly available taxonomies of cancer- and stromal cell phenotypes in BC**4**  Supplementary Data 4
Genes (48): APOLD1, ARID5B, BATF, BIRC3, BTG3, CARD16, CD27, CD4, CD74, CFAP20, CHN1, CRIP1, CTLA4, DUSP4, ENTPD1, FOXP3, GK, GLRX, HLA-DRB1, HSPB1, ICA1, ICOS, IL2RA, IL32, LAIR2, LTB, MAGEH1, MAST4, NAMPT, NR3C1, PHLDA1, PIM2, PMAIP1, PRDM1, PTTG1, RBPJ, RGS1, RPS26, RTKN2, S100A4, SAT1, SELL, STAM, TANK, TBC1D4, TIGIT, TNFRSF4, TNFRSF9

Column: 41467_2022_33052_MOESM6_ESM.xlsx-T_NK_cells_-_top_50_markers-Unnamed_8
Caption: clusters (Fig. 3b). Using publicly available taxonomies of cancer- and stromal cell phenotypes in BC**4**  Supplementary Data 4
Genes (47): ANXA1, AQP3, ARMH1, CASS4, CCR7, CD40LG, CD69, CEP68, CITED2, CTSH, CYSLTR1, DUSP1, EEF1A1, EGR1, ELK3, FOS, FTH1, GIMAP7, GPR171, GPR183, HSPA1B, IFI27, IFI44, IFI44L, IFIT1, INPP4B, JUN, JUNB, KLF2, KLF4, KLF6, LGALS3BP, MX2, NLRP3, OAS3, PGAP1, PLAUR, RIPK2, RPL39, RPS29, RPS3A, RSAD2, SDR42E2, SENP7, SERINC5, SGK1, TCEA3

Column: 41467_2022_33052_MOESM6_ESM.xlsx-T_NK_cells_-_top_50_markers-Unnamed_14
Caption: clusters (Fig. 3b). Using publicly available taxonomies of cancer- and stromal cell phenotypes in BC**4**  Supplementary Data 4
Genes (49): APOBEC3G, ARAP2, ATXN7, CCL4, CCL4L2, CCR5, CLDND1, COTL1, CRTAM, DKK3, DNAJA1, DNAJB1, DTHD1, DUSP6, EEIG1, EOMES, FABP5, GALM, GGA2, GZMK, H3-3B, HLA-DMA, HLA-DPB1, HLA-DQA1, HLA-DQA2, HLA-DQB1, HLA-DRA, HLA-DRB5, HSPH1, IFNG, IFRD1, LYST, MAN2A1, MLLT3, MT1X, NEK7, NEU1, NIN, PASK, PMEPA1, PPP1R14B, PTP4A2, RASGEF1B, SH2D1A, TAGAP, TRAT1, TRMO, TUBB2A, YBX3

Column: 41467_2022_33052_MOESM6_ESM.xlsx-T_NK_cells_-_top_50_markers-Unnamed_20
Caption: clusters (Fig. 3b). Using publicly available taxonomies of cancer- and stromal cell phenotypes in BC**4**  Supplementary Data 4
Genes (49): ANKRD28, APBA2, APOD, AUTS2, CCL5, CD8A, CD8B, CD9, CXCR3, CXCR4, CXCR6, FASLG, GADD45B, GCHFR, GLUL, IL2, IRF4, ITGA1, ITGAE, ITM2C, JAML, JMJD6, KLRC1, LAG3, LDLRAD4, LGALS1, MGP, MT-ND1, MT-ND2, MT-ND3, MT-ND4, MTRFR, NCF1, NNMT, PDCD1, PDCL3, PELO, RORA, SCML4, SERPINB9, SKIL, SMIM3, SPRY1, TOB1, TSC22D3, TSPYL2, TUBA1B, UBL3, ZNF683

Column: 41467_2022_33052_MOESM6_ESM.xlsx-T_NK_cells_-_top_50_markers-Unnamed_26
Caption: clusters (Fig. 3b). Using publicly available taxonomies of cancer- and stromal cell phenotypes in BC**4**  Supplementary Data 4
Genes (48): ADIRF, ARRDC3, CADM1, CALD1, CCDC82, CCL3L3, CD84, CDC27, CES1, CIAO1, CISH, CLDN4, CMC1, ENC1, FTSJ3, GZMH, HLA-B, HLA-DPA1, HNRNPH1, IGFBP5, KAT5, KLRG1, LYAR, MAN2B2, MED6, MRPL39, NUP160, PATL2, PML, PPP4R3B, PRKD2, RHOT2, SAMD3, SCGB1D2, SCGB2A1, SCGB2A2, SERTAD3, STAMBP, STMN1, SUGP1, SYNE3, TCTA, TDRD3, TGS1, TMEM223, TNF, ZEB2, ZNF22

Column: 41467_2022_33052_MOESM6_ESM.xlsx-T_NK_cells_-_top_50_markers-Unnamed_32
Caption: clusters (Fig. 3b). Using publicly available taxonomies of cancer- and stromal cell phenotypes in BC**4**  Supplementary Data 4
Genes (50): ABHD17A, ACTB, ADGRG1, AKR1C3, APMAP, C12orf75, C1orf162, C1orf21, CCL3, CD300A, CD7, CDC42SE1, CHST12, CLIC3, CTSW, DSTN, EFHD2, FCER1G, FCGR3A, FGFBP2, FLNA, GNLY, GPR65, GZMB, HAVCR2, HOPX, HSH2D, ID2, IGFBP7, ITGB2, KLRB1, KLRD1, KLRF1, MAPK1, MATK, MYO1F, MYOM2, NCR3, NKG7, PLAC8, PRF1, PRSS23, PYHIN1, S1PR5, SPN, SPON2, TLE4, TMSB10, TTC38, TYROBP

Column: 41467_2022_33052_MOESM6_ESM.xlsx-T_NK_cells_-_top_50_markers-Unnamed_38
Caption: clusters (Fig. 3b). Using publicly available taxonomies of cancer- and stromal cell phenotypes in BC**4**  Supplementary Data 4
Genes (48): ADAM28, AREG, B3GNT7, CAPG, CD63, CD83, CXXC5, DUSP10, ERGIC1, FOSB, GATA3, HNRNPUL1, IER2, IL2RB, IRF8, KDM6B, KLRC2, KRT81, KRT86, LAT2, LMNA, LST1, MAFF, MAP3K8, MCTP2, MOB3A, NFKBIA, NFKBIZ, NR4A1, PABPC1, PCF11, PRMT9, RGCC, RIN3, SEC14L1, SOCS1, SPINK2, SRGN, TIPARP, TMIGD2, TMX4, TNFRSF18, TPT1, TRAF5, XCL1, XCL2, YPEL3, ZBTB16
